Source: Rummagene, which extracts columns of genes from supplementary tables. Genes are given as human symbols even where the study used another organism, and not in the table's order.

Genes (74): YAF2, CRIM1, CACNA1C, CDIN1, ASAP1, TASOR2, SGCD, TSPAN7, PDZD2, SLC8A1, TTN, ZCCHC7, N4BP2L2, PRELID2, STAU1, CCDC90B, KLHL24, ZEB1, POMT1, ELF2, PNN, BTBD10, MCU, YY1AP1, PALM2AKAP2, ADAM32, CHD7, CAMLG, SLC30A6, ERC1, PPP4R1, CEP70, REPS1, ASXL1, PICALM, ARHGEF12, RBM23, ABCD3, SLTM, PTK2, LRRFIP1, ORC4, MTUS1, ADARB1, ATRNL1, NUP98, CUX1, UBAP2, RAB6A, TMTC1, RHEB, POPDC2, DRC8, SORBS1, GOLGA4, SETD2, MLIP, FGD4, MGA, KITLG, FIP1L1, PTPRM, ANKRD12, PRKD3, ZNF609, SCAP, SLMAP, PIAS2, MGAT5, PARD3, ZZZ3, GTF2I, EVI5, ZHX3
Column: supp_064394.117_Supplemental_Table_S11.xlsx-Sheet1-Unnamed_1
Caption: Supplemental Material

Paper: PMC5959250
